Source: Rummagene, which extracts columns of genes from supplementary tables. Genes are given as human symbols even where the study used another organism, and not in the table's order.

Genes (93): ABCB1, ABCC9, ADAMTS14, ADRB2, ANKRD29, ANLN, ANO1, AR, ASPHD1, ATF3, AVPR2, C1QTNF6, CAMK2A, CAV2, CBX2, CCBE1, CELSR3, CHRM2, CLIC3, CORO2B, CTHRC1, DEFB1, DKK1, DNA2, EGR2, EMCN, ENOX1, ENTREP1, F10, FAM162B, FAP, FKBP10, FLRT2, FOXP3, FSCN1, GDF15, GINS4, GRIA3, HOXC8, HPCAL4, HS6ST3, IGF2BP1, IGF2BP3, ITGA8, KCNJ15, KL, KPNA2, LMO3, LRRK2, MAP2, MDK, MLLT11, MT1G, MUSTN1, MYH11, NFE2L3, NTM, NXPH4, OIP5, OLFML1, PABPC1L, PCDH17, PCDHGA2, PGA3, PIMREG, PLA2G3, PLK1, PPP1R16B, PPP1R3G, PYCR1, RHOF, RUMY1, SCARA5, SCEL, SERPINH1, SIX2, SLC12A8, SLC16A12, SLC23A1, SLCO4C1, SPAG4, SPOCK3, SPP1, SPTBN2, STXBP6, TDRD5, TERT, TINCR, TNS4, TRAIP, TYRO3, UBD, VSTM4
Column: oncotarget-08-6809-s004.xls-Sheet1-Genes_correlated_with_survival_time_in_nine_cancer_types

Paper: PMC5351671
